Paper: PMC8055963
Gene lists read by software from the paper's tables and supplementary files (Rummagene). Names were converted to human gene symbols, whatever the organism studied; row order is not kept.

Column: cs-135-cs20200306.nxml--Gene
Caption: CHIP-associated mutations are also found, albeit less frequently, in other driver genes outlined in (**Table 1**)  Most frequent somatic mutations in CHIPTET2DNMT3AJak2ASXL1PPMD1SF3B1SRSF2TP53
Genes (6): ASXL1, DNMT3A, SF3B1, SRSF2, TET2, TP53
